Source: Rummagene, which extracts columns of genes from supplementary tables. Genes are given as human symbols even where the study used another organism, and not in the table's order.

Genes (6): ATG7, ATG4B, ATG14, ULK1, TFEB, RB1CC1
Column: fcell-09-657389.nxml--Autophagic_target
Caption: livers and concomitantly measured hepatosteatosis outcome. The rundown of results obtained is presented in **Tables 5**  Autophagy protein genetic interventions and obesity modelsATG7ATG4BATG14TFEBFIP200ULK1

Paper: PMC8081956
